Paper: PMC9246867
Gene lists read by software from the paper's tables and supplementary files (Rummagene). Names were converted to human gene symbols, whatever the organism studied; row order is not kept.

Column: 41598_2022_15270_MOESM2_ESM.xlsx-BP_extracellular_matrix_organi-BP_extracellular_matrix_organization
Caption: showed a 1.4-fold increase in fibulin-5 (FBLN5) mRNA levels (p = 1.00E-06, Supplementary Dataset **S1**)  Supplementary Information 2
Genes (41): ADAM12 ADAMTS15 ADAMTS2 ADAMTS7 ADAMTS9 ANTXR1 COL16A1 COL18A1 COL1A1 COL1A2 COL3A1 COL4A1 COL5A2 COL5A3 COL6A1 COL6A2 CYP1B1 DCN ELN FBLN1 FBLN5 GREM1 HAS2 HTRA1 ITGA11 ITGAV MMP1 MMP14 MMP19 MMP2 MMP3 NID1 NTN4 PDGFRA PDPN SERPINH1 SFRP2 SPARC TGFBI TGFBR1 VCAN

Column: 41598_2022_15270_MOESM2_ESM.xlsx-BP_extracellular_matrix_organi-Unnamed_3
Caption: showed a 1.4-fold increase in fibulin-5 (FBLN5) mRNA levels (p = 1.00E-06, Supplementary Dataset **S1**)  Supplementary Information 2
Genes (18): ABI3BP ADAMTSL1 ANXA2 CAV2 CCN2 FOXC2 ITGA3 ITGA4 ITGA5 ITGA7 LAMA5 LOX PDGFA PTX3 SCUBE3 SMAD3 SULF1 THSD4

Column: 41598_2022_15270_MOESM2_ESM.xlsx-CC_extracellular_matrix-CC_extracellular_matrix
Caption: showed a 1.4-fold increase in fibulin-5 (FBLN5) mRNA levels (p = 1.00E-06, Supplementary Dataset **S1**)  Supplementary Information 2
Genes (51): ADAMTS15 ADAMTS2 ADAMTS7 ADAMTS9 ANGPTL2 ANGPTL4 APOE CHI3L1 COL16A1 COL18A1 COL1A1 COL1A2 COL3A1 COL4A1 COL5A2 COL5A3 COL6A1 COL6A2 COLEC12 CTHRC1 CTSF CXCL12 DCN ELN F3 FBLN1 FBLN5 GREM1 HTRA1 LGALS3BP LRIG1 MMP1 MMP14 MMP19 MMP2 MMP3 NID1 NTN4 PCOLCE SDC2 SERPINF1 SERPINH1 SFRP2 SPARC SRPX TFPI2 TGFBI TIMP4 VCAN VEGFA WNT5A

Column: 41598_2022_15270_MOESM2_ESM.xlsx-CC_extracellular_matrix-Unnamed_3
Caption: showed a 1.4-fold increase in fibulin-5 (FBLN5) mRNA levels (p = 1.00E-06, Supplementary Dataset **S1**)  Supplementary Information 2
Genes (22): ABI3BP ADAMTSL1 ANXA2 CCBE1 CCN2 CD151 CSPG4 LAMA5 LGALS1 LOX LRRC17 P3H2 PTX3 S100A10 SEMA7A SFRP1 SULF1 THSD4 TIMP3 VASN WNT2B WNT5B

Column: 41598_2022_15270_MOESM2_ESM.xlsx-MF_collagen_binding-MF_collagen_binding
Caption: showed a 1.4-fold increase in fibulin-5 (FBLN5) mRNA levels (p = 1.00E-06, Supplementary Dataset **S1**)  Supplementary Information 2
Genes (13): ANTXR1 COL5A3 COL6A1 COL6A2 DCN ITGA11 MRC2 NID1 PCOLCE SERPINH1 SMAD7 SPARC TGFBI

Column: 41598_2022_15270_MOESM2_ESM.xlsx-MF_collagen_binding-Unnamed_3
Caption: showed a 1.4-fold increase in fibulin-5 (FBLN5) mRNA levels (p = 1.00E-06, Supplementary Dataset **S1**)  Supplementary Information 2
Genes (7): ABI3BP ADAM9 CCBE1 ITGA3 LOX PDGFA SMAD3
